Paper: PMC3290542
Gene lists read by software from the paper's tables and supplementary files (Rummagene). Names were converted to human gene symbols, whatever the organism studied; row order is not kept.

Column: pone.0031645.s016.xls-Sheet1-Unnamed_1
Caption: network (hereafter referred to as the Full Regulatory Network or FRN for short) (Methods, **Table S8**)  All the functional and regulatory interactions in the Full Regulatory Network.(XLS)  Click here for additional data file
Genes (271): ABCA1 ABCC9 ACOX1 ACSL1 ACTB ADAP2 ADCY2 AGO2 AHSP AICDA ALAS2 ALOX5 AOC2 APOBEC3A APOL3 ARAP3 ARFIP1 ARG1 ARID5B ARNT ASAP1 ATP5PD AXL B3GNT6 BACH1 BCL2L1 BID BLVRB BNIP3L C1QBP C5AR1 CA13 CAMP CAP1 CD59 CD69 CDC34 CDC42 CDKN2D CEACAM6 CEACAM8 CEBPA CEBPB CEBPD CEBPG CIAPIN1 CKAP4 CLEC7A CLU CNBP CNNM1 COX7C CREB1 CTBS CTSG CXCL1 CXCL5 CXCR2 CYP1A2 CYP27A1 CYP4F3 DDX51 DEFA4 DMTN DSG3 DUT E2F2 EAF2 EEF1B2 EGLN2 EIF2AK2 EIF3G ELANE ELF2 EPB42 EREG ETFB ETS2 FANCC FBXO7 FCN1 FGB FGD3 FLT1 FLT3LG FMO5 FOS FOXF1 FOXM1 FOXO4 FPR2 FURIN FUT7 GAB2 GALK1 GAPDH GATA1 GLRX5 GMPR GNAI2 GNAZ GNB5 GNL3L GNLY GNMT GP9 GPD1 GRB10 GRK3 GSTM3 GUK1 GYPC GYPE GZMB H1-2 H2AX HBA1 HBB HBD HCAR2 HNF4A HOXC4 HSCB ICMT IGF2R IGSF6 IL1R1 IL33R IRF2BP1 ITGAM ITGB5 JDP2 JUND KLF1 KLRB1 LGALS3 LILRB3 LSR LYN MAP2K2 MARCHF8 MBOAT2 MGLL MKNK2 MME MMP9 MPL MPP1 MRPL1 MRPS28 MSRA MXI1 MYL4 NACA NBEAL2 NFAM1 NFE2L2 NHLH1 NOP53 NR3C1 NR6A1 NRDC NRF1 NT5M OLFM4 OMG OSBP2 PADI4 PATZ1 PCNA PDE6A PIGF PLA2G2D PLCD3 PLCG2 PNRC2 POFUT1 POU5F1 PPBP PPIA PPOX PRDX2 PRKDC PRPF4 PSMC1 PSMD12 PTAFR PTK2B RAN RASGRP4 RASSF1 RBM38 RELB RHOQ RNF10 RNF4 RNF40 RPL12 RPL13 RPL14 RPL18 RPL19 RPL26 RPL27 RPL27A RPL31 RPL32 RPL35 RPL36AL RPL37A RPL38 RPL4 RPL5 RPL9 RPLP1 RPS11 RPS14 RPS17 RPS19 RPS3A RPS4X RPS9 RUNX2 RXRA S100A11 SERPING1 SIRT7 SLC22A1 SLC25A5 SLC2A4 SLC36A1 SLC4A1 SLC6A8 SNAPC4 SOD1 SORL1 SOS2 SP1 SP2 SP3 SPTB SREBF1 SRF SRP19 ST3GAL6 STAT2 STAT5B STRADB SUGP2 SYNJ2BP TCF3 TFDP1 TGFA THBS4 TMOD1 TP53 TPI1 TPT1 TRIM58 TSPAN5 UBB UBC UBE2B UBE2C USF2 USP28 VIM WASF1 XK ZNF346 ZWINT

Column: pone.0031645.s016.xls-Sheet1-Unnamed_4
Genes (464): ABCA1 ABCC9 ABHD16A ACAP3 ACOX1 ACSL1 ACTB ADAP2 ADCY2 AGO2 AHSP AKR1D1 ALAS2 ALOX5 ANKRD39 ANO8 ANXA6 APOBEC3A APOL1 APOL3 APRT ARAP3 ARFIP1 ARID5B ARNT ASZ1 ATP1A2 ATP5MK ATP5PD ATP6V0A1 AVIL B3GNT5 B4GALT5 B9D2 BACH1 BCL2L1 BID BLVRB BNIP3L BPGM BRI3 BRPF3 C10orf105 C19orf12 C1QBP C1RL C5AR1 C9orf72 CA4 CAMP CAP1 CAPN10 CAPRIN2 CASC3 CASP4 CAV2 CCM2 CD177 CD52 CD58 CD59 CD69 CDA CDC34 CDC42 CDC42EP3 CDH1 CDK11A CDK19 CDKN2D CEACAM8 CEBPB CEBPD CEBPG CEP68 CFL2 CIAPIN1 CIDEC CLEC7A CLU CNBP CNDP2 CNNM1 CNP COX14 CREB1 CREB5 CTSG CUBN CXCL1 CXCL5 CXCR2 CYP1A2 CYP27A1 CYP4F12 CYP4F3 CYRIB DAAM2 DAPK2 DCAF12 DDX51 DEFA4 DENND11 DENND3 DGCR6L DGLUCY DHX34 DMTN DNAAF11 DOCK4 DUSP5 DUT E2F2 EAF2 EEF1B2 EGLN2 EIF1AY EIF2AK2 EIF3G ELANE ELF2 EMC2 EPB42 EPPIN EREG ERGIC1 ETFB ETS2 FAM111B FAM219A FAM89B FANCC FAR2 FBLIM1 FBXO7 FCHO2 FCN1 FGB FGD3 FHDC1 FIS1 FLCN FLOT2 FLT1 FMO5 FOS FOXM1 FOXO4 FPR2 FTSJ1 FURIN FUT7 GAB2 GABARAPL2 GALNT13 GALNT14 GAPDH GATA1 GGTA1 GJA4 GLRX5 GLT8D1 GMPR GNAI2 GNAZ GNB5 GNL3L GPD1 GPR146 GRB10 GRHL1 GRK3 GSTM3 GUK1 GYPC GYPE GZMB H1-2 H2AX HBA1 HBB HBD HBG1 HBG2 HBM HCAR2 HCAR3 HINT2 HNF4A HNRNPL HOXC4 HTR2A ICA1L ICMT IER3 IFI27 IFIT1B IGF2R IGSF6 IL1R1 IL33R INSC IRAG1 IRF2BP1 IRF4 ISL2 ITGA8 ITGAM JDP2 JUND KCNJ2 KERA KLF1 KLHL27 KLRB1 KREMEN1 KRI1 KRT1 LAT2 LBR LGALS3 LILRB3 LIMD2 LIN9 LINS1 LPAR2 LPIN1 LRRFIP1 LSR LYL1 LYN LYPD2 LYSMD2 MAD2L1BP MAML3 MANSC1 MAP2K2 MAPRE3 MBNL3 MBOAT7 METTL2A MGLL MIA2 MICAL2 MICOS10 MIMS2 MKNK2 MMD MME MMP28 MMP9 MPL MPP1 MRPL1 MRPL34 MRPL43 MRPS28 MSRA MTERF3 MXI1 MYADM MYBL1 MYL4 MZT2A MZT2B NACA NDUFB1 NECAB2 NENF NFE2L2 NHLH1 NINJ2 NOP53 NPL NR3C1 NR6A1 NRDC NRF1 OLFM4 OPRL1 OSBP2 OSCAR PATZ1 PCNA PDCD5 PDE6A PHC2 PLA2G2D PLAAT4 PLCD3 PLCG2 PLCH2 PLEKHG6 PLXDC2 PNPLA2 PNRC2 POC1B POLR1G POU5F1 PPBP PPFIBP1 PPIA PPIL6 PPM1F PPOX PRDX2 PRKAR2B PRKDC PRMT2IP PROK2 PRPF4 PSMD12 PSTPIP2 PTAFR PTCRA PTK2B PXK QPCT QSOX1 RAB2A RAN RASSF1 RCOR1 RHOQ RNF10 RNF157 RNF4 RNF40 ROPN1L ROR1 RP2 RPL12 RPL13 RPL14 RPL18 RPL19 RPL26 RPL27 RPL27A RPL31 RPL32 RPL35 RPL36AL RPL37A RPL38 RPL4 RPL5 RPL9 RPLP1 RPS11 RPS14 RPS17 RPS19 RPS3A RPS4X RPS9 RRAGD RRBP1 RSRP1 RUNX2 RXRA S100A10 S100A11 S100A8 SDHC SELENBP1 SERPING1 SESN3 SFT2D1 SH2D2A SH3BGRL3 SHKBP1 SIPA1L2 SIRPB2 SIRT7 SLC12A6 SLC12A9 SLC16A12 SLC22A1 SLC25A39 SLC25A5 SLC30A8 SLC35B3 SLC4A1 SLC6A8 SNCA SOD1 SORBS3 SORL1 SOS2 SP1 SP2 SP3 SPTB SREBF1 SRF SRP19 ST3GAL4 ST3GAL6 STAT2 STAT5B STEAP4 STRADB STX3 SUGP2 SVIL TALDO1 TBC1D14 TCF3 TCN1 TENT5C TFDP1 TFE3 TGFA TLR5 TMEM200B TMOD1 TNFRSF25 TNS1 TP53 TP53INP1 TPCN2 TPD52L2 TPI1 TPM2 TPM4 TPST1 TPT1 TRAPPC3 TRIM58 TRPM6 TSLIG1 TSPAN32 TSPAN5 TSR2 TUBA4A UBB UBC UBE2B UBE2C UNC13A USF2 USH1G USP28 USP3 VGLL3 VIM VNN2 VSIG1 WASF1 WBP1 WDFY4 XK YBX3 ZFP36L1 ZNF132 ZNF160 ZNF33A ZNF346 ZNF480 ZNF581 ZNF600 ZNF618 ZNF669

Column: pone.0031645.s009.xls-Sheet1-Unnamed_2
Caption: 380 up- and 343 down-regulated genes were found in response to extreme altitudes (Methods, **Table S1**)  The full list of differentially expressed genes, TFs, and miRNAs.(XLS)  Click here for additional data file
Genes (629): ABCA1 ABCA9 ABCC9 ABHD16A ACAD11 ACAP3 ACBD7 ACOX1 ACSL1 ACTB ADAP2 ADCY2 AGO2 AHI1 AHSP AICDA AKR1D1 ALAS2 ALG10B ALOX5 ALPL ANKRD39 ANO8 ANXA6 AOC2 APOBEC3A APOBEC3D APOL1 APOL3 APOO APRT ARAP3 ARFIP1 ARG1 ARID5B ARNT ASAP1 ASB3 ASZ1 ATP1A2 ATP5MK ATP5PD ATP6V0A1 AVIL AXL B3GNT5 B3GNT6 B4GALT5 B9D2 BACE2 BACH1 BCL2L1 BID BLVRB BNIP3L BPGM BPNT1 BRI3 BRPF3 C10orf105 C19orf12 C1QBP C1QTNF9 C1RL C1orf56 C2orf15 C5AR1 C6orf58 C9orf72 C9orf78 CA13 CA4 CAMP CAP1 CAPN10 CAPN15 CAPRIN2 CASC3 CASP4 CAV2 CAVIN2 CCDC8 CCM2 CD177 CD52 CD58 CD59 CD69 CDA CDC34 CDC42 CDC42EP3 CDH1 CDK11A CDK14 CDK19 CDKN2D CEACAM6 CEACAM8 CEBPA CEBPB CEBPD CEBPG CEP68 CFL2 CHIC2 CIAPIN1 CIDEC CKAP4 CLDN9 CLEC7A CLU CNBP CNDP2 CNNM1 CNP COA1 COA3 COMMD6 COX14 COX7C CPA3 CR1L CREB1 CREB5 CTBS CTSG CUBN CXCL1 CXCL5 CXCR2 CYP1A2 CYP27A1 CYP27C1 CYP4F12 CYP4F3 CYRIB DAAM2 DAPK2 DCAF12 DDX51 DEFA4 DENND11 DENND3 DENND5A DGCR2 DGCR6L DGLUCY DHX34 DMTN DNAAF11 DOCK4 DOK3 DSG3 DUSP5 DUT E2F2 EAF2 ECHDC3 EEF1B2 EGFL8 EGLN2 EID2B EIF1AY EIF2AK2 EIF3G ELANE ELF2 EMC2 ENDOG ENKUR EPB42 EPPIN EREG ERGIC1 ERO1A ETFB ETS2 FAM111B FAM219A FAM89B FANCC FAR2 FBLIM1 FBRS FBXO7 FCHO2 FCN1 FGB FGD3 FHDC1 FIS1 FLCN FLOT2 FLT1 FLT3LG FMO5 FOS FOXF1 FOXM1 FOXO4 FPR2 FTSJ1 FURIN FUT7 GAB2 GABARAPL2 GALK1 GALNT13 GALNT14 GAPDH GATA1 GGTA1 GJA4 GJC1 GLRX5 GLT1D1 GLT8D1 GMPR GNAI2 GNAZ GNB5 GNL3L GNLY GNMT GP9 GPD1 GPR146 GPR34 GPR83 GRB10 GRHL1 GRK3 GSTM3 GTPBP6 GUK1 GYPC GYPE GZMB H1-2 H2AX HBA1 HBB HBD HBG1 HBG2 HBM HCAR2 HCAR3 HEMGN HINT2 HNF4A HNRNPL HOXC4 HSCB HTR2A ICA1L ICMT IER3 IFI27 IFIT1B IGF2BP2 IGF2R IGSF6 IL1R1 IL33R INSC IRAG1 IRF2BP1 IRF4 ISL2 ITGA8 ITGAM ITGB5 JDP2 JUND KCNH6 KCNJ2 KCNJ5 KERA KLF1 KLHL27 KLRB1 KREMEN1 KRI1 KRT1 LAT2 LBR LGALS3 LILRA4 LILRB3 LIMD2 LIME1 LIN9 LINS1 LPAR2 LPIN1 LRRFIP1 LSR LYL1 LYN LYPD2 LYSMD2 MAD2L1BP MAML3 MANSC1 MAP2K2 MAPRE3 MARCHF8 MBNL3 MBOAT2 MBOAT7 MCEMP1 MCPH1 METRN METTL2A METTL8 MGLL MIA2 MICAL2 MICOS10 MIMS2 MKNK2 MLC1 MMD MME MMP28 MMP9 MPL MPO MPP1 MRPL1 MRPL34 MRPL43 MRPS28 MSRA MTERF3 MXI1 MXRA7 MYADM MYBL1 MYL4 MYL6 MZT2A MZT2B NACA NBEAL2 NDUFAF8 NDUFB1 NECAB2 NENF NFAM1 NFE2L2 NFIX NHLH1 NHLRC1 NINJ2 NOP53 NPL NR3C1 NR6A1 NRDC NRF1 NRGN NT5DC3 NT5M OLFM4 OMG OPRL1 OSBP2 OSCAR OXLD1 P2RX7 PADI4 PAQR5 PATZ1 PAXX PCBD1 PCNA PDCD5 PDE6A PDLIM7 PEBP1 PHC2 PHLPP1 PIGF PIM3 PLA2G2D PLAAT4 PLB1 PLCD3 PLCG2 PLCH2 PLEK2 PLEKHG6 PLIN4 PLPP7 PLXDC2 PNPLA2 PNRC2 POC1B POFUT1 POLR1G POU5F1 PPBP PPEF2 PPFIBP1 PPIA PPIL6 PPM1F PPOX PPP2R3A PRDX2 PRKAR2B PRKDC PRMT2IP PROK2 PRPF4 PRSS33 PSMC1 PSMD12 PSTPIP2 PTAFR PTCRA PTK2B PXK QPCT QSOX1 R3HDM4 RAB2A RAN RAP1GAP RASGRP4 RASSF1 RBM38 RCOR1 RELB RELT REM2 REP15 RHOQ RILPL2 RIPPLY3 RNF10 RNF113B RNF157 RNF4 RNF40 ROPN1L ROR1 RP2 RPL12 RPL13 RPL14 RPL18 RPL19 RPL26 RPL27 RPL27A RPL31 RPL32 RPL35 RPL36AL RPL37A RPL38 RPL4 RPL5 RPL9 RPLP1 RPS11 RPS14 RPS17 RPS19 RPS3A RPS4X RPS9 RRAGD RRBP1 RRP12 RSRP1 RUBCNL RUNX2 RXRA S100A10 S100A11 S100A8 SAT2 SCO2 SDHC SELENBP1 SEPTIN14 SERPING1 SESN3 SFT2D1 SH2D1B SH2D2A SH3BGRL2 SH3BGRL3 SHISA2 SHKBP1 SIPA1L2 SIRPB2 SIRT7 SLA2 SLAMF6 SLC12A6 SLC12A9 SLC16A12 SLC22A1 SLC25A39 SLC25A5 SLC2A4 SLC30A8 SLC35B3 SLC35E4 SLC36A1 SLC4A1 SLC6A8 SLFN13 SNAPC4 SNCA SOD1 SORBS3 SORL1 SOS2 SP1 SP2 SP3 SPTB SQOR SREBF1 SRF SRP19 ST3GAL4 ST3GAL6 STAT2 STAT5B STEAP4 STRADB STX3 SUGP2 SVIL SYNE4 SYNJ2BP TALDO1 TANK TBC1D14 TBX6 TCF3 TCN1 TENT5C TFDP1 TFE3 TGFA THBS4 TLR10 TLR5 TM6SF1 TMEM121B TMEM138 TMEM158 TMEM200B TMEM67 TMEM80 TMEM88 TMOD1 TNFRSF25 TNS1 TP53 TP53I11 TP53INP1 TPCN2 TPD52L2 TPI1 TPM2 TPM4 TPST1 TPT1 TRAPPC3 TRIM47 TRIM58 TRPM6 TSLIG1 TSPAN32 TSPAN5 TSR2 TTC28 TUBA4A TUBA8 TUBB2A UBB UBC UBE2B UBE2C UNC13A USF2 USH1G USP28 USP3 VGLL3 VIM VNN2 VSIG1 WASF1 WBP1 WDFY4 XK XKR5 XKR8 YBX3 ZBTB8A ZFP14 ZFP36L1 ZNF132 ZNF160 ZNF320 ZNF33A ZNF346 ZNF454 ZNF460 ZNF471 ZNF480 ZNF557 ZNF581 ZNF600 ZNF618 ZNF626 ZNF669 ZWINT

Column: pone.0031645.s017.xls-Sheet1-Unnamed_2
Caption: ranked nodes and delineated their potential molecular relationships in interactive pathways (Figure 3B and **Table S9**)  The amount of flows on the nodes in ResponseNet.(XLS)  Click here for additional data file
Genes (35): ABCA1 AHSP ALAS2 ARID5B ARNT BACH1 BLVRB BNIP3L CNNM1 DAPK2 DMTN EPB42 GAB2 GAPDH HBA1 HBB HBD HBG1 HBG2 HBM ITGAM MPP1 OSBP2 POU5F1 PRDX2 RAB2A RXRA SELENBP1 SIPA1L2 SLC25A39 SLC4A1 SNCA SP1 STRADB TMOD1
